Source: Rummagene, which extracts columns of genes from supplementary tables. Genes are given as human symbols even where the study used another organism, and not in the table's order.

Genes (6): CBL, PTPN11, BRAF, SOS1, MAP2K2, RAF1
Column: 1471-2350-15-14.nxml--Gene
Caption: runs, with an average coverage of 200x, as set with DS. Among the patients, **3**  Mutations identified by TSCA sequencing in patients enrolled in the training setPTPN11SOS1BRAFMEK2RAF1CBL

Paper: PMC3915031
